Paper: PMC3207958
Gene lists read by software from the paper's tables and supplementary files (Rummagene). Names were converted to human gene symbols, whatever the organism studied; row order is not kept.

Column: 1756-9966-30-98.nxml--Sequences; 1756-9966-30-98.pdf-6-Unnamed_0
Caption: and 5'-CTCATCCGATTTGGCTCTTCA-3'(reverse); for GAPDH were 5'-CAGCCTCAAGATCATCAGCA-3'(forward) and 5'-TGTGGTCATGAGTCCTTCCA-3' (reverse). QPCR was performed in a **2**  Primers used in MeDIP-qPCR assayFHITCCNA1PTENCHFRSFRP4PAX1TSLC1
Genes (7): CADM1, CCNA1, CHFR, FHIT, PAX1, PTEN, SFRP4
